Paper: PMC8184717
Gene lists read by software from the paper's tables and supplementary files (Rummagene). Names were converted to human gene symbols, whatever the organism studied; row order is not kept.

Column: JCMM-25-5823.nxml--Sample
Caption: 239 and 527 PCGs at the PBMC and BALF samples could be influenced by **1**  Significant correlation of DE cis long non‐coding RNAs with DE protein‐coding genes related to the immune system within PBMC and BALF samplesPBMCRNF135CD247CTSDIFN‐γRPS6KA5CEBPABALFCAPN1TSPAN32CD81
Genes (8): CTSD, CAPN1, CEBPA, RPS6KA5, TSPAN32, RNF135, CD247, CD81
